Source: Rummagene, which extracts columns of genes from supplementary tables. Genes are given as human symbols even where the study used another organism, and not in the table's order.

Genes (6): ACE2 ASGR1 AXL CLEC4M KREMEN1 TMPRSS2
Column: fcimb-12-1081370.nxml--Host_receptors
Caption: 2003. Some of the CoV species and different host cellular receptors are shown in **Table 1**  Characteristics of host cellular receptors for various CoVsACE2DPP4/CD26APN/ANPEP/CD13)CEA cell adhesion molecule 1a (CEACAM1a)9-0-Acetylated Sialic AcidTMPRSS2CD209LmGluR2AXLKREMEN1ASGR1

Paper: PMC9853062
